Paper: PMC9817153
Source: Rummagene, which extracts columns of genes from supplementary tables. Genes are given as human symbols even where the study used another organism, and not in the table's order.

Column: Data_Sheet_2.CSV--gene
Caption: contributions of Transcription Factor (TF) candidates are estimated (Figure 3E and also listed in **Supplementary Table 2**)  Click here for additional data file
Genes (278): EIF4EBP2, ATF4, KDM5B, IRF7, TEAD1, SIRT2, EPAS1, CIITA, CEBPA, ID1, RNF2, RBPJ, CALR, KLF13, MRTFB, SP110, NCOA1, GTF2I, SETDB1, REPIN1, RARG, HIF3A, VHL, CBFB, ESRRB, NFIB, ASXL1, MTF1, SMARCD1, TBP, SMC4, TFEB, SMARCA4, IRF3, DACH1, SOX10, NFKBIA, PRDM5, CTBP2, IKZF2, MAX, HIVEP1, ETV5, NEUROD2, NFE2L2, WWTR1, TFAP4, SOX4, ZNF148, THAP11, BMI1, ELK4, CBX2, CCNH, ING1, ETV2, EED, XRN2, PIAS2, TCF3, HDAC1, LYL1, EGR2, NELFA, SATB1, JUN, TBX3, EP300, CREB1, NACC1, RAD21, TEAD2, HINFP, MEIS1, MTPN, ELF1, SPIB, TCF7, SOX6, POU2F1, ARNT, YAP1, NR1H3, STAT1, TBX5, TCF7L2, IRF9, TTF2, SIN3A, PPARD, ZNF281, SMAD7, POU5F1, KLF4, SNAI2, FOXP1, NR3C1, CHD1, THRB, NFYA, SOX3, MED13, HTT, TOB1, CTBP1, AUTS2, PCBP1, TAF4B, SREBF2, MRTFA, PURA, TDRD3, RARA, EGR1, MAPK14, PPARGC1A, ATF1, ZBTB7A, SP3, ESR2, PIAS3, ATF3, MITF, ID3, PCGF2, ELK1, HIF1A, AHR, MZF1, GMNN, WDR5, MIB2, BCOR, GPS2, ZBTB16, NFIC, ZFHX3, TP73, ESR1, USF2, NUCKS1, POU3F1, PPARGC1B, SRF, FOXO1, BRD4, KLF6, SCX, PHF8, EIF2S1, FOS, JUND, SUZ12, CEBPB, ETV1, NFKB2, SP2, SMAD3, SMAD4, ELK3, CLOCK, TAF4, UBTF, LDB1, MTF2, CUX1, SREBF1, KLF3, CCND1, FOXO3, SP1, ASH2L, NRF1, BCL3, PPARA, NCOR1, GFI1B, KDM6A, CREM, SMARCA2, TFE3, NFKB1, ATN1, TOP2B, KDM5A, TLE1, XBP1, ZIC3, HDAC4, TCF4, SMC3, KDM2B, DROSHA, SIRT1, EZH2, JUNB, NFATC2, STAT6, RCOR2, CRX, PHC1, ELL, REST, FOXJ1, IRF2, RCOR3, STAT5A, TFAP2A, STAT4, CDKN2AIP, CNOT3, RELA, DCP1A, NFYB, KLF2, SMAD2, MEF2A, E2F4, HMGA1, IRF1, TET1, FUS, CREBBP, NANOG, POU3F2, FOXP2, NFIA, CTNNB1, FOXM1, SOX9, KLF5, RXRA, PBX1, CARM1, NOTCH1, TRIM24, LUZP1, E2F6, ID2, ETS1, GATA6, KLF11, BRCA1, RUNX2, SAMD9L, STAT2, MYB, SOX2, STAT3, LCOR, HSF1, BACH1, TAF2, ELF3, ARID1B, SIN3B, BCL6, SPI1, RUVBL1, MAF, CACYBP, REL, RAC3, ZFX, CTCF, PIAS1, JARID2, HDAC3, YY1, CRTC1, NFIX, TP53, STAT5B, DNAJC2, ZNF354C, ETV4, CEBPD, NKX3-1
